Paper: PMC9088131 (part 3 of 4)
Source: Rummagene, which extracts columns of genes from supplementary tables. Genes are given as human symbols even where the study used another organism, and not in the table's order.

Column: 13073_2022_1051_MOESM2_ESM.xlsx-Dura_Endo_PC-GO_BP_response_to_IFNG_Ex_HLA-DPA1_IFITM3_CCL14
Genes (13): CRIP1, LDLR, CLU, HLA-DRB5, HLA-DRB1, IFITM3, CALD1, MGP, HLA-DPA1, CCL14, TMSB10, HYAL2, TNFSF10

Column: 13073_2022_1051_MOESM2_ESM.xlsx-Dura_Endo_PC-GO_BP_Collagen-containing_ECM_Ex_POSTN_PLAT_VWA1
Genes (24): KLF2, VWA1, SLCO2A1, CPM, RAMP3, CEBPD, PLAC9, SPARCL1, IGFBP7, CAV1, ITGA6, CLEC3B, RND1, ABCG2, TAMALIN, PLAT, TSC22D3, POSTN, HSPA1A, PPP1R14A, SLC2A3, GSN, FOS, RBP7

Column: 13073_2022_1051_MOESM2_ESM.xlsx-Dura_Endo_PC-GO_BP_blood_vessel_morphogenesis_Ex_RHOB_FLT1_RAMP2
Genes (22): JUNB, HSPH1, ESAM, IGFBP4, SPARC, RGCC, PRCP, FLT1, DNASE1L3, CD9, CCDC85B, PLVAP, HSP90AA1, HSPB1, COL15A1, EDIL3, RHOB, EDNRB, RAMP2, NRP2, NHERF2, ICAM2

Column: 13073_2022_1051_MOESM2_ESM.xlsx-Dura_Tumor_Mono_Macro_PC-PC_Genes
Genes (131): BCL2A1, FABP5, PLIN2, ADAMTS1, HTRA1, INSIG1, ITGB2, MMP9, ACTB, CXCL1, LGALS3, RGS1, CXCL8, CD300E, CST3, H3C3, LYZ, MRPS6, TMEM176A, H2AC16, OTUD1, CXCL5, PRSS23, HSPD1, MT1E, HMOX1, TALDO1, ISG20, SERPINB9, ITGB8, SPP1, LSP1, CCL4L2, NT5E, C1QC, IGFLR1, H2AC21, COL14A1, CCL3, MT2A, TOP2A, CD83, RPS4Y1, JUNB, BAG3, C1S, RGCC, ODC1, ADSS2, CCL4, CDK1, GPR84, CRLF2, LRP1, SEMA3C, CCN2, GALM, IL2RA, H2BC9, CD82, H4C6, PLA2G7, CCL2, CYBA, MT1F, PKIB, C1QA, TNIP3, MAP1B, THBS1, TMEM176B, SLA, NENF, PRC1, INHBA, H1-5, CYP1B1, JUN, SLCO2B1, COXFA4L3, H2AC13, S100A9, RNASE1, HLA-DRB5, HLA-DQA1, ADAP2, CST7, HSPE1, SERPINA1, CCL3L1, CD14, MYO1E, TGFBI, MEDAG, LAIR1, SDS, NUSAP1, HLA-DRA, CALD1, HSPA1B, TYMS, HLA-DRB1, COL6A1, CCL20, TMSB4X, GRAMD1A, H2AC17, HSP90AA1, MARCKS, SLC37A2, CTSL, COL6A2, PNRC1, IDO1, HSP90AB1, TPX2, CTSZ, AIF1, CCL22, CENPU, MS4A4A, PILRA, CSF1R, HSPH1, VAV3, BRI3, EREG, KLF6, CCR7, MXD1, GPAT3

Column: 13073_2022_1051_MOESM2_ESM.xlsx-Dura_Tumor_Mono_Macro_PC-GO_BP_Nuclear_division_Ex_TYMS_ADAMTS1_CDK1
Genes (19): TOP2A, H1-5, PRC1, H2BC9, H4C6, NUSAP1, CDK1, COL6A2, H2AC21, CALD1, TPX2, H2AC17, H2AC16, TYMS, ADAMTS1, MT2A, H3C3, H2AC13, CENPU

Column: 13073_2022_1051_MOESM2_ESM.xlsx-Dura_Tumor_Mono_Macro_PC-GO_BP_Negative_regulation_of_dendritic_cell_differentiation_Ex_TMEM176A_TMEM176B
Genes (6): SLC37A2, TMEM176A, CD300E, TMEM176B, LYZ, SDS

Column: 13073_2022_1051_MOESM2_ESM.xlsx-Dura_Tumor_Mono_Macro_PC-GO_BP_No_associated_BP
Genes (15): MAP1B, ADAP2, SLA, LRP1, TGFBI, GALM, PRSS23, RPS4Y1, MEDAG, COL14A1, VAV3, COL6A1, CCL2, BRI3, C1S

Column: 13073_2022_1051_MOESM2_ESM.xlsx-Dura_Tumor_Mono_Macro_PC-GO_BP_response_to_sterol_Ex_INSIG1_GRAMD1A_CCL3
Genes (10): ODC1, INSIG1, CCL4, RGCC, GRAMD1A, NENF, CTSZ, MYO1E, CCL3, CCL3L1

Column: 13073_2022_1051_MOESM2_ESM.xlsx-Dura_Tumor_Mono_Macro_PC-GO_BP_Myeloid_leukocyte_migration_Ex_PLA2G7_CXCL5_CXCL8
Genes (36): CXCL1, S100A9, CST7, PLIN2, SEMA3C, LSP1, CD83, BCL2A1, CTSL, COXFA4L3, TALDO1, LGALS3, CCL20, NT5E, CYP1B1, INHBA, FABP5, THBS1, IGFLR1, MXD1, EREG, PILRA, MT1E, HMOX1, CCL22, CD82, CXCL8, CXCL5, GPAT3, MMP9, ITGB8, LAIR1, MRPS6, PLA2G7, MT1F, ADSS2

Column: 13073_2022_1051_MOESM2_ESM.xlsx-Dura_Tumor_Mono_Macro_PC-GO_BP_Inflammatory_response_Ex_SERPINA1_CCR7_TNIP3
Genes (10): CCN2, CRLF2, PKIB, IL2RA, CYBA, IDO1, ISG20, CCR7, SERPINA1, TNIP3

Column: 13073_2022_1051_MOESM2_ESM.xlsx-Dura_Tumor_Mono_Macro_PC-GO_BP_Defense_response_Ex_HLA-DRA_AIF1_C1QC_cellular_response_to_IFNg_Ex_HLA-DRA_AIF1_HLA-DRB1
Genes (11): HLA-DRB1, RNASE1, SLCO2B1, TMSB4X, AIF1, SPP1, MS4A4A, HLA-DRB5, HLA-DQA1, C1QC, HLA-DRA

Column: 13073_2022_1051_MOESM2_ESM.xlsx-Dura_Tumor_Mono_Macro_PC-GO_BP_Response_to_unfolded_protein_Ex_HSPD1_HSPA1B_BAG3
Genes (18): HSP90AA1, CST3, HSPH1, HSPD1, JUNB, RGS1, KLF6, C1QA, SERPINB9, CCL4L2, OTUD1, HSPA1B, GPR84, PNRC1, HSP90AB1, JUN, HSPE1, BAG3

Column: 13073_2022_1051_MOESM2_ESM.xlsx-Dura_Tumor_DC_PC-PC_Genes
Genes (127): TXN, MX2, TIMP1, LSP1, VMO1, HSPD1, CTSL, HSP90AA1, CCL4L2, NLRP3, MT1X, CD163, ADAM19, ATP2B1, MARCO, LYZ, RAC2, TGFA, MYO1G, FGL2, CCL4, SERPINB1, HLA-DRB1, TNFSF13B, AIF1, CSTB, ANXA6, CCL20, MT2A, COXFA4L3, HSP90AB1, HSPB1, CD52, HSPA1A, CD83, TREM1, ENPP4, EREG, RAMP1, IL1B, CCL3, MAP3K8, HSPA8, CCR7, RGS1, CDA, SERPINB9, JUNB, CRIP1, DDX3Y, MAP3K13, FCER1G, CSTA, PTGES, HLA-DRB5, PLA2G7, PTGS2, CXCL8, THBS1, IDO1, CD300E, IFI30, ATF3, GPR157, CYP1B1, TXNRD1, HLA-DQB1, PATL2, SLC1A3, CST3, SLC7A11, BCL2A1, SDF2L1, MARCKS, DYNLL1, CCL22, H1-4, EPSTI1, CCL3L1, S100A6, TNFAIP3, B3GNT5, VCAN, HSPE1, PELI1, C1QA, LGALS3, EGR1, TNFRSF4, RPS4Y1, TALDO1, MXD1, CD44, NQO1, CXCL3, HLA-DPA1, RGCC, FOSB, ST8SIA4, ARHGDIB, CST7, LAMP3, FOS, IL7R, PRDX1, RHOF, C1QB, TMSB10, HLA-DRA, MRPS6, GSN, HSPH1, IL2RA, SGK1, RNASE1, RGS2, ZFP36L2, PNRC1, IFITM3, ACTG1, CRLF2, SPP1, LPXN, CD74, OASL, H4C3, RCAN1

Column: 13073_2022_1051_MOESM2_ESM.xlsx-Dura_Tumor_DC_PC-GO_BP_Negative_regulation_of_endopeptidase_activity_Ex_CD44_TIMP1_THBS1_inflammatory_response_Ex_PTGES_SERPINB1_CCL20
Genes (19): VCAN, CDA, PTGES, CCL20, RAC2, PTGS2, TREM1, CD44, SERPINB1, MAP3K8, CD52, TIMP1, THBS1, CD300E, S100A6, EREG, CSTA, MXD1, ARHGDIB

Column: 13073_2022_1051_MOESM2_ESM.xlsx-Dura_Tumor_DC_PC-GO_BP_cellular_response_to_cadmium_ion_Ex_FOS_MT1X_GSN_defense_response_Ex_EGR1_C1QB_CD163
Genes (17): SLC1A3, SPP1, FOSB, MT1X, GSN, MT2A, RPS4Y1, EGR1, DDX3Y, C1QB, FOS, CD163, MARCO, RNASE1, ZFP36L2, FCER1G, H1-4

Column: 13073_2022_1051_MOESM2_ESM.xlsx-Dura_Tumor_DC_PC-GO_BP_response_to_other_organism_Ex_NLRP3_AIF1_RGS1
Genes (10): CST3, PELI1, RGS2, AIF1, C1QA, B3GNT5, RGS1, IFITM3, NLRP3, FGL2

Column: 13073_2022_1051_MOESM2_ESM.xlsx-Dura_Tumor_DC_PC-GO_BP_myeloid_leukocyte_migration_Ex_PLA2G7_CXCL3_CXCL8
Genes (20): CXCL3, MX2, PLA2G7, DYNLL1, CXCL8, SDF2L1, LPXN, PATL2, CYP1B1, IFI30, MRPS6, TXNRD1, CSTB, LGALS3, PRDX1, CTSL, IL1B, ATP2B1, TXN, TALDO1

Column: 13073_2022_1051_MOESM2_ESM.xlsx-Dura_Tumor_DC_PC-GO_BP_cellular_response_to_IFNG_Ex_CCL3_OASL_CCL4
Genes (7): RGCC, OASL, CCL3L1, CCL3, SGK1, CCL4, CCL4L2

Column: 13073_2022_1051_MOESM2_ESM.xlsx-Dura_Tumor_DC_PC-GO_BP_regulation_of_immune_system_process_Ex_HSPD1_CD74_HLA-DRA
Genes (19): ATF3, HSP90AB1, ST8SIA4, SERPINB9, HSPH1, HSPB1, HLA-DPA1, JUNB, HLA-DRB1, CD74, PNRC1, HLA-DQB1, HSPD1, HSPA1A, HLA-DRB5, H4C3, HLA-DRA, TNFAIP3, ENPP4

Column: 13073_2022_1051_MOESM2_ESM.xlsx-Dura_Tumor_DC_PC-GO_BP_cell_activation_Ex_CCR7_IL2RA_TNFRSF4
Genes (35): TMSB10, NQO1, HSPE1, TNFRSF4, CCL22, RCAN1, CD83, GPR157, SLC7A11, LAMP3, CRLF2, TNFSF13B, HSP90AA1, VMO1, CST7, RHOF, ADAM19, BCL2A1, MAP3K13, CCR7, EPSTI1, MYO1G, RAMP1, COXFA4L3, TGFA, ACTG1, HSPA8, ANXA6, IDO1, IL2RA, LSP1, MARCKS, IL7R, LYZ, CRIP1

Column: 13073_2022_1051_MOESM2_ESM.xlsx-MEN104_PC-PC_Genes
Genes (77): STEAP4, ADIRF, CKS2, FGF7, FOSB, CRIP1, CLDN11, CFH, MX1, PCLAF, MMP2, CCND1, VCAN, AHNAK, IGFBP6, ISG15, VCAM1, NNMT, PTN, CRABP1, IGFBP2, CLEC3B, KLF2, FOS, S100A10, AKAP12, TNC, IGF2, IGFBP5, UBE2T, DUSP1, JUNB, IFI44L, NTRK2, IER2, APOA1, CLIC3, GADD45B, SFRP2, MAD2L1, VEGFA, JUN, TGFBI, MT3, DSP, PATJ, EGR1, TYMS, PRC1, CCN3, NR2F2, PTGDS, PRG4, NUSAP1, IFITM1, VIM, ADAMTSL3, SLC47A1, C16orf89, RARRES2, APOE, CENPF, CEBPD, FGL2, TF, CRIM1, ITM2A, TIMP1, CST3, SPTBN1, LRP1, COXFA4L2, CCN2, CRABP2, TJP1, ZFP36, THBS1

Column: 13073_2022_1051_MOESM2_ESM.xlsx-MEN104_PC-GO_BP_Regulated_exocytosis_Ex_PTGDS_IGF2_VEGFA
Genes (9): TF, CLEC3B, PTGDS, COXFA4L2, IGF2, TGFBI, MT3, VEGFA, CST3

Column: 13073_2022_1051_MOESM2_ESM.xlsx-MEN104_PC-GO_BP_Cell_division_Ex_NUSAP1_CENPF_PRC1
Genes (10): MAD2L1, AKAP12, PRC1, PTN, CENPF, TYMS, UBE2T, NUSAP1, CKS2, PCLAF

Column: 13073_2022_1051_MOESM2_ESM.xlsx-MEN104_PC-GO_BP_Negative_regulation_of_viral_genome_replication_type_I_interferon_signaling_pathway_Ex_ISG15_MX1_IFITM1
Genes (7): ISG15, MX1, STEAP4, TNC, NNMT, IFI44L, IFITM1

Column: 13073_2022_1051_MOESM2_ESM.xlsx-MEN104_PC-GO_BP_Collagen-containing_ECM_Ex_IGFBP6_VCAN_S100A10
Genes (7): VCAN, S100A10, KLF2, CCND1, CRABP2, IGFBP6, CRIP1

Column: 13073_2022_1051_MOESM2_ESM.xlsx-MEN104_PC-GO_BP_Regulation_of_cell_differentiation_Ex_IGFBP5_VIM_ZFP36
Genes (14): GADD45B, ZFP36, CRABP1, JUN, CEBPD, CRIM1, CCN2, JUNB, LRP1, NTRK2, DUSP1, TJP1, VIM, IGFBP5

Column: 13073_2022_1051_MOESM2_ESM.xlsx-MEN104_PC-GO_BP_Response_to_endogenous_stimulus_Ex_IGFBP5_EGR1_VCAM1
Genes (21): FOSB, CEBPD, VIM, JUN, ZFP36, VCAM1, EGR1, CRIM1, IGFBP5, FOS, DUSP1, LRP1, GADD45B, CRABP1, TJP1, NTRK2, TIMP1, JUNB, CCN2, FGF7, IER2

Column: 13073_2022_1051_MOESM2_ESM.xlsx-MEN104_PC-GO_BP_Response_to_nutrient_levels_Ex_CFH_APOA1_RARRES2
Genes (6): IGFBP2, C16orf89, RARRES2, ITM2A, CFH, APOA1

Column: 13073_2022_1051_MOESM2_ESM.xlsx-MEN108_PC-PC_Genes
Genes (68): AKAP12, PRC1, JUNB, FN1, GJB6, LOX, CFH, RAD51AP1, PRG4, COL1A2, SULT1E1, ATAD2, DCN, CD44, SFRP4, OMD, TAGLN, DIAPH3, SLPI, SLC47A1, CCN3, PTTG1, APOD, MT-ATP6, MT-ND5, FTH1, CFI, ADIRF, GAPDH, TACC3, SLC7A11, TNNT1, IGFBP2, VCAN, CA3, VIM, MT-ND3, MXD3, IFITM3, RBP1, IGF2, CCND1, UBE2T, CRABP1, TESC, COXFA4L2, MAD2L1, MT-ND2, SCARB1, RACGAP1, MT-ND4, IGFBP7, CPXM1, PTGDS, MT-ND1, CEMIP, GJB2, VCAM1, MT-ND6, SFRP2, FRZB, B2M, VEGFA, IL32, APOE, COL9A3, MT-CO2, SLC26A2

Column: 13073_2022_1051_MOESM2_ESM.xlsx-MEN108_PC-GO_BP_No_associated_pathway
Genes (16): CCN3, APOE, SLC47A1, OMD, GJB6, GJB2, IFITM3, SFRP2, IGFBP2, SLPI, CA3, CRABP1, ADIRF, SLC26A2, TAGLN, CEMIP

Column: 13073_2022_1051_MOESM2_ESM.xlsx-MEN108_PC-GO_BP_ECM_organization_Ex_DCN_COL9A3_FN1
Genes (11): VCAN, COL9A3, FN1, DCN, CCND1, AKAP12, COL1A2, CFI, RBP1, CFH, FRZB

Column: 13073_2022_1051_MOESM2_ESM.xlsx-MEN108_PC-GO_BP_Oxidative_phosphorlyation_Ex_MT-ND5_MT-ATP6_MT-ND1
Genes (8): MT-ND5, MT-ND2, MT-ND4, MT-ATP6, MT-ND6, MT-ND1, MT-CO2, MT-ND3

Column: 13073_2022_1051_MOESM2_ESM.xlsx-MEN108_PC-GO_BP_Mitotic_sister_chromatid_segregation_Ex_PTTG1_RACGAP1_PRC1
Genes (10): PRC1, PTTG1, DIAPH3, MAD2L1, ATAD2, UBE2T, MXD3, RACGAP1, TACC3, RAD51AP1

Column: 13073_2022_1051_MOESM2_ESM.xlsx-MEN108_PC-GO_BP_response_to_cell_population_proliferation_Ex_IGFBP7_B2M_APOD
Genes (10): PTGDS, CPXM1, IGF2, B2M, VIM, SLC7A11, IGFBP7, COXFA4L2, APOD, PRG4

Column: 13073_2022_1051_MOESM2_ESM.xlsx-MEN108_PC-GO_BP_Cellular_response_to_cytokine_stimulus_Ex_CD44_VCAM1_LOX
Genes (9): FTH1, VCAM1, LOX, GAPDH, JUNB, SFRP4, IL32, CD44, TNNT1

Column: 13073_2022_1051_MOESM2_ESM.xlsx-MEN09_PC-PC_Genes
Genes (90): MT-ND3, PSMB9, BGN, BIRC5, PPIC, ITM2C, APOE, TOP2A, MKI67, MT-ND2, MT-CO1, DNAJB1, ASPM, MFAP5, PGRMC1, SLPI, CALR, SLC22A6, TSPAN3, MT-ATP8, TNNT1, CDKN3, EFNA1, CXCL8, MT-CO2, MT-CO3, ENO2, CXCL1, MT-ND5, COL1A1, ADIRF, PGK1, EEF1A1, MGLL, NUF2, NR4A1, GPC3, IGFBP6, FTL, FOS, DYNLL1, MT-ATP6, PFN2, IGFBP7, IFIT3, NFKBIZ, GAPDH, PRAP1, MAFF, IFI6, RPL8, IFITM3, FTH1, ISG15, PIM1, RPS18, ALDOA, JUNB, HSPA1A, IFI27, IFIT1, IER3, UBE2C, HSPA1B, HSPA6, TROAP, CTSL, FN1, ATF3, PPP1R15A, OAS1, SAT1, MT-ND4L, GSN, JUND, MT-ND4, CDK1, NUSAP1, BNIP3, MX1, PTGDS, IFITM1, LGALS3BP, VIM, SELENOT, MAGED2, ASS1, GADD45B, TNFAIP3, MT-CYB

Column: 13073_2022_1051_MOESM2_ESM.xlsx-MEN09_PC-GO_BP_Type_I_Interferon_signaling_pathway_Ex_IFITM1_OAS1_IFITM3
Genes (27): IFI27, MFAP5, RPL8, OAS1, ADIRF, IGFBP6, PSMB9, BNIP3, ISG15, ASS1, RPS18, PGK1, VIM, BGN, SLPI, IFI6, ENO2, IFITM1, ALDOA, MGLL, EEF1A1, IFITM3, TNNT1, FTH1, MX1, GAPDH, FTL

Column: 13073_2022_1051_MOESM2_ESM.xlsx-MEN09_PC-GO_BP_Nuclear_division_Ex_MKI67_TOP2A_CDK1
Genes (10): TOP2A, MKI67, UBE2C, ASPM, NUF2, BIRC5, CDK1, NUSAP1, TROAP, CDKN3

Column: 13073_2022_1051_MOESM2_ESM.xlsx-MEN09_PC-GO_BP_Vesicle_organization_Ex_PFN2_CTSL_APOE
Genes (14): PGRMC1, SELENOT, ITM2C, LGALS3BP, DYNLL1, GPC3, CTSL, PRAP1, PPIC, PFN2, TSPAN3, CALR, APOE, MAGED2

Column: 13073_2022_1051_MOESM2_ESM.xlsx-MEN09_PC-GO_BP_Response_to_unfolded_protein_Ex_ATF3_DNAJB1_PPP1R15A
Genes (10): FOS, ATF3, PPP1R15A, DNAJB1, JUND, GADD45B, HSPA1A, JUNB, HSPA1B, HSPA6

Column: 13073_2022_1051_MOESM2_ESM.xlsx-MEN09_PC-GO_BP_Cellular_response_to_cytokine_stimulus_Ex_GSN_IFIT3_COL1A1
Genes (6): IFIT1, IFIT3, GSN, FN1, COL1A1, IGFBP7

Column: 13073_2022_1051_MOESM2_ESM.xlsx-MEN09_PC-GO_BP_Angiogenesis_Ex_EFNA1_CXCL8_NR4A1
Genes (10): SAT1, MAFF, NFKBIZ, NR4A1, TNFAIP3, EFNA1, CXCL1, PIM1, CXCL8, IER3

Column: 13073_2022_1051_MOESM2_ESM.xlsx-MEN09_PC-GO_BP_Oxidative_phosphorlyation_Ex_MT-CO1_MT-ND2_MT-ATP6
Genes (11): MT-CO3, MT-ND4, MT-ND4L, MT-ND2, MT-ATP8, MT-CO2, MT-ND3, MT-ATP6, MT-CO1, MT-CYB, MT-ND5

Column: 13073_2022_1051_MOESM6_ESM.xlsx-CellChat_Pathways-Unnamed_3
Caption: As cross-presentation of resident macrophages has been suggested [5**6**]  Additional file 6: Target-ligand interactions output from CellChat
Genes (32): CLEC2D, NECTIN2, IL10, GZMA, APP, ALCAM, HLA-A, SPP1, HLA-F, CLEC2B, F11R, CD6, THBS1, LCK, HLA-C, CCL3, ITGB2, HLA-B, MIF, SELPLG, MPZL1, C3, NAMPT, MDK, ADGRE5, HLA-E, CCL5, ICAM1, CD99, TIGIT, CD69, CCL3L1

Column: 13073_2022_1051_MOESM6_ESM.xlsx-CellChat_Pathways-Unnamed_4
Caption: As cross-presentation of resident macrophages has been suggested [5**6**]  Additional file 6: Target-ligand interactions output from CellChat
Genes (25): LRP1, CD8A, TIGIT, CD8B, CCR1, CD55, PILRA, NECTIN2, ALCAM, MPZL1, F11R, F2R, ICAM1, SELL, ICAM2, SDC4, NUCLEOLIN, KLRB1, CD6, SDC2, CD44, CD99, CD74, CD47, INSR

Column: 13073_2022_1051_MOESM6_ESM.xlsx-CellChat_Pathways-Unnamed_9
Caption: As cross-presentation of resident macrophages has been suggested [5**6**]  Additional file 6: Target-ligand interactions output from CellChat
Genes (17): IL10, MIF, NAMPT, ALCAM, F11R, ITGB2, TIGIT, ADGRE5, CRYGC, CD99, APP, CD6, LCK, THBS1, MPZ, SPP1, SELPLG

Column: 13073_2022_1051_MOESM5_ESM.xlsx-Dura_CD45_pos_Markers-Human_homologs_of_top_20_DEGs_of_each_general_cell_type
Caption: We next focused on resolving the immune cell (PTPRC+, which encodes CD4**5**)  Additional file 5: Van Hove Markers
Genes (223): CDC42EP2, APOL2, GCSAM, CCL22, ITGA1, ITGAE, ADCY6, CXCR6, CD300C, CD177, KLRC2, VPREB1, CDH5, CLEC4C, HLA-DRB1, PLPP1, KLRC3, SLFN12, ACE, SIRPB1, COX6A2, SLAMF8, SNX22, KLK1, LEFTY1, CLEC9A, ATP1A3, KLRB1, CECR2, NUDT17, TNFRSF9, CLDN1, CLEC4M, ZFYVE9, GAS6, CD300E, LTF, SLCO5A1, KLRG1, CHI3L1, NKG7, CCL24, LAD1, GZMA, S100A4, MRGPRX2, CYP4F3, KLRC4-KLRK1, XCR1, GET1-SH3BGR, TPPP3, HES1, RETNLB, LCN2, BFSP2, KLK8, TREML4, NRG1, CP, PDZD4, TCF7, GRIA3, THY1, MS4A4A, RUNX2, CACNB3, MREG, APOL3, FOLR3, CAMP, RAMP3, FABP4, PIANP, RORA, KCNK12, PRF1, CCL17, LEFTY2, ZAP70, TGM2, NCR1, DBN1, SMPDL3A, XCL2, ITGAX, CCL1, SIGLEC6, VPREB3, KLRC4, GPR141, ANPEP, RACGAP1, APOL1, GBP4, ITGB2, TIAM2, CPLX2, CD3G, FOLR2, CYP8B1, CD300LG, GZMB, ANKH, BHLHE40, KLRC1, HLA-DRB5, MNDA, FCMR, MELK, EMILIN2, ETV3, EOMES, BCL11B, CD33, LYVE1, MS4A8, DAPK1, FCN1, KIF20A, IKZF2, IL1B, CCR7, DUSP16, S1PR5, CHCHD10, CCL8, FAM149A, HLA-DMB, TNFSF9, LRG1, RNASE2, CD3E, C1QB, EBF1, SLCO2B1, ICOS, CD28, ORM1, ASS1, MRGPRX3, FFAR4, F10, TLR3, MS4A4E, LAT, SAPCD1, IGF1, ATP2A1, PLA2G2D, PGAM2, MZB1, PTPRF, ANKLE1, SERPINB10, SLFN12L, CEACAM21, SIRPA, MAPK13, TNIP3, LSR, FN1, SKAP1, LMO1, STXBP6, POU2AF1, LDLRAD3, CTSG, SIRPG, NXPE4, PAX5, HLA-DOA, TTC39A, MRGPRX4, APOL4, CD8A, IL12B, PLAC8, CCR2, AURKB, PAPSS2, PIR, MMP8, CD209, TMEM108, OLFM1, GNGT2, CKAP2, ITK, PMP22, CCR9, TMEM150C, XCL1, KLK2, PAQR5, GPSM2, FCRL2, MYL4, MRGPRX1, ORM2, IL4I1, AKAP12, C1GALT1C1, CD3D, PACSIN1, CEBPE, PRTN3, ZMYND15, C1QC, CD79A, GATA3, NUF2, BCL2L14, SOCS2, KLK3, HAVCR1, BIRC5, GFRA1, F2R, RNASE3, G0S2, ENO3, FSCN1, C1QA

Column: 13073_2022_1051_MOESM5_ESM.xlsx-Dura_CD45_pos_Markers-Human_homologs_expressed_in_our_data_set
Caption: We next focused on resolving the immune cell (PTPRC+, which encodes CD4**5**)  Additional file 5: Van Hove Markers
Genes (129): C1QA, ANPEP, MAPK13, TNFSF9, SKAP1, GATA3, ITK, C1GALT1C1, TPPP3, CDC42EP2, MREG, APOL3, EMILIN2, HLA-DOA, PLAC8, CEACAM21, PAPSS2, PLPP1, CKAP2, KLRG1, GRIA3, F2R, FCMR, CD33, XCL1, LAT, SLFN12L, BHLHE40, CCR7, S1PR5, FN1, RACGAP1, GPSM2, ITGB2, FSCN1, S100A4, DBN1, ICOS, ASS1, ANKH, STXBP6, GBP4, TMEM150C, HLA-DMB, SMPDL3A, PTPRF, DAPK1, RAMP3, PAQR5, CD79A, LCN2, IKZF2, FABP4, TIAM2, GFRA1, MS4A4A, SOCS2, AKAP12, CHCHD10, PMP22, SIRPA, TNIP3, CCL22, RORA, TCF7, KLRC4-KLRK1, ZAP70, CD300C, SLFN12, ADCY6, GZMB, CD8A, THY1, APOL4, IL4I1, ACE, G0S2, PRF1, KLRC3, CD300E, GAS6, GNGT2, ETV3, C1QC, KLRB1, ITGA1, XCL2, HLA-DRB5, ZFYVE9, TGM2, FOLR2, EBF1, DUSP16, C1QB, CD3E, IGF1, CHI3L1, ITGAX, HES1, CXCR6, CD300LG, IL1B, SLCO2B1, APOL1, LYVE1, CD3D, ITGAE, CD3G, GZMA, CD28, RUNX2, BCL11B, CP, KLK8, LSR, LAD1, OLFM1, KLRC2, CDH5, LDLRAD3, TNFRSF9, APOL2, PIR, EOMES, CACNB3, HLA-DRB1, NKG7, KLRC1, KLRC4

Column: 13073_2022_1051_MOESM5_ESM.xlsx-Dura_Myeloid_Markers-Human_homologs_of_top_30_DEGs_of_each_general_cell_type
Caption: We next focused on resolving the immune cell (PTPRC+, which encodes CD4**5**)  Additional file 5: Van Hove Markers
Genes (202): C1GALT1C1, TPPP3, MNDA, CP, RUNX2, CLEC9A, HLA-DRB5, FAM149A, FABP5, MS4A8, HEG1, ITGAE, LSR, SERPINB10, RAP1GAP2, TMEM150C, IL1B, KLK3, FFAR4, KLRD1, IGF1, NXPE4, HLA-DRB1, ARPIN-AP3S2, IL4I1, BCL2L14, S1PR5, DAPK1, SLC4A8, ALDH1A2, OLFML3, PIANP, LGALS3, ANKH, CD300E, LAD1, STAB1, SLFN12, FN1, HPSE, ZFYVE9, HOXA7, SLAMF8, RAMP3, LYVE1, CLEC4C, ADAM23, ITGAL, SLCO2B1, ACE, MS4A4E, TMEM238, ENO3, ATP1A3, CCL8, COX6A2, PIR, LEFTY2, APOL4, MREG, SIRPA, CBFA2T3, OLFM1, SOCS2, C1QA, PLAC8, LMO1, GNGT2, CLEC4M, TMEM51, SERPINB6, SLC41A2, C3AR1, HES1, NAAA, UPB1, MS4A4A, CCL22, IL12B, TNIP3, TIAM2, XCR1, PDZD4, CD300LG, PLBD1, ATP2A1, CYP4F3, SMPDL3A, GBP4, CCL1, NFIL3, MS4A6A, IDH1, TSC22D1, CCR7, FABP4, LRP8, LILRA4, SPN, HAVCR1, IRF7, KLK2, HPGDS, LDLRAD3, NFE2, KMO, S100A4, FOLR2, FLT3, HLA-DMB, CYP8B1, AGPAT4, AVPI1, CIITA, DBN1, GPR141, KLRB1, HLA-E, STXBP6, LAG3, LILRB4, CYTH3, CDH5, CD300C, SIGLEC6, NCCRP1, SIRPB1, C1QB, HEPACAM2, TNNI2, WDR86, RNASE3, CCL24, SMIM5, ITGAX, GCSAM, APOL1, SLCO5A1, PGAM2, DUSP16, CD33, CD209, ZMYND15, CCR2, CCL7, TNFRSF4, PLA2G2D, NPL, DPEP2, CYP4F8, LILRB5, MS4A6E, EMILIN2, PMP22, CLDN1, DAB2, GET1-SH3BGR, TTC39A, TLR3, PLPP1, PPARG, ANPEP, LILRA5, FLRT3, NUDT17, SNX22, ALCAM, LILRA6, CACNB3, TNFSF9, CDC42EP2, HLA-DOA, TSLP, ADCY6, CCL17, LEFTY1, APOL2, SLFN12L, SLC25A20, GAS6, TREML4, FCRL2, CCR9, ETV3, C1QC, MS4A7, TGM2, KLK1, LILRB3, PAQR5, FSCN1, PACSIN1, STRIP2, SIRPG, PTPRF, FOLR3, ARPIN, RNASE2, NDRG1, APOL3, BHLHE40, F10

Column: 13073_2022_1051_MOESM5_ESM.xlsx-Dura_Myeloid_Markers-Human_homologs_expressed_in_our_data_set
Caption: We next focused on resolving the immune cell (PTPRC+, which encodes CD4**5**)  Additional file 5: Van Hove Markers
Genes (125): CYTH3, OLFML3, AVPI1, HPSE, HLA-DOA, FABP4, CCR7, WDR86, IL4I1, APOL3, MS4A4A, LAD1, CD300E, SPN, C3AR1, EMILIN2, NPL, PLPP1, PIR, C1QA, LILRB4, LYVE1, SLFN12, PMP22, TNFRSF4, IL1B, TMEM150C, MS4A6A, HEG1, MS4A7, SLC25A20, ANKH, HLA-E, C1GALT1C1, TNFSF9, LDLRAD3, RAMP3, HPGDS, AGPAT4, ITGAX, CCL7, CD33, GNGT2, PPARG, FOLR2, DPEP2, CIITA, CACNB3, CP, TNIP3, LGALS3, OLFM1, DAPK1, KLRB1, ALDH1A2, APOL1, HLA-DMB, FLRT3, SLC41A2, TSLP, CDC42EP2, STRIP2, DUSP16, NFIL3, HLA-DRB5, SLCO2B1, TGM2, CDH5, STXBP6, CD300LG, ARPIN, ALCAM, GBP4, DBN1, TIAM2, SERPINB6, ADCY6, APOL2, RUNX2, FN1, CD300C, IRF7, SMPDL3A, LRP8, PLAC8, PTPRF, SLC4A8, C1QB, ETV3, FABP5, ANPEP, SIRPA, LILRB3, PLBD1, GAS6, BHLHE40, KMO, HLA-DRB1, KLRD1, FSCN1, S100A4, TSC22D1, ITGAE, ZFYVE9, LSR, SLFN12L, TPPP3, IGF1, NAAA, STAB1, ITGAL, SOCS2, DAB2, CCL22, NDRG1, IDH1, PAQR5, S1PR5, HES1, TMEM51, MREG, LAG3, APOL4, C1QC, ACE

Column: 13073_2022_1051_MOESM4_ESM.xlsx-MEN104_CG_clusters-gene
Caption: We next focused on resolving the immune cell (PTPRC+, which encodes CD**4**)  Additional file 4: DEGs of different Seurat objects
Genes (613): C6orf62, LMBR1, VCAN, TAF9B, TIAL1, MED29, FAM199X, TGFBI, MAP3K20, DYNLT2B, MPST, TRIM56, ELAPOR2, AKAP12, REV3L, PMS2, BLVRB, PAPPA, GIGYF2, SNX13, QSER1, RHEB, GAS1, PIGX, CDK6, ZBTB20, DDX21, ATP6V1B2, CTSO, HNRNPUL1, SPPL3, RHOQ, PRG4, ZFYVE21, LIMCH1, TPST1, CYCS, SF3A1, MTPN, APPBP2, SLC61A1, PRR13, CTSK, BST1, UPF2, SKIC3, UBQLN1, IGF1R, EIF4H, PARD3, CLDN11, SIAH1, ELN, TNS3, DNAJB6, GON4L, ESYT2, CALU, NXPH2, ELP6, SRRT, NMT1, USP15, JAK2, BLTP1, AKR1B1, DPY19L3, ZNF12, CCDC50, USP47, CFH, SLC25A32, MAGI2, PRPF40A, HIPK2, FSCN1, NUB1, DCTN4, C1GALT1, TSLIG3C, TMEM115, SLC38A6, DBNL, LPAR1, KIF1C, TCAF1, NFAT5, RBMS2, OAF, LSM1, UHMK1, CCL26, DNAJC7, OCEL1, PLOD2, RPA1, PMEPA1, ARPC1A, VEZF1, CHD8, RSBN1, LUC7L, BDP1, ACVR1, CDK14, RPS19BP1, LDB2, TMX4, AZIN1, RYBP, MPLKIP, TBC1D17, IFT22, SBDS, GLI3, SFRP4, UBR3, TNFRSF14, CSNK1D, CLIP3, PTPN11, MYO6, CEMIP, SETD2, NHLRC2, KRIT1, ITPA, NPR3, IBTK, MDM4, RRM2B, GFRA1, RANBP9, AMOTL1, ARPC1B, FARSB, WDR54, TBX15, TM7SF2, PPP2R2A, IL1R1, PRKD3, NCKAP1, DST, KCTD12, PDE4DIP, CCDC14, FAM3A, RCBTB2, PDK4, CLTC, KIFBP, AUTS2, UBE3C, ZFAND2A, TIMP3, FAM3C, PDS5A, CLOCK, GOSR1, EIF2AK1, ATP2A2, HACD2, NUDT1, BCAT2, POLR2H, ZFHX4, DNAJB9, RPA3, ARMC8, RSBN1L, DBP, IGFBP7, PAWR, ITGA1, CYP3A5, NRP1, TMEM245, CDK13, UBE2R2, SUMF2, DIDO1, SKI, DLD, ETFB, YWHAG, REV1, ATP6V0D1, NUDCD3, SUZ12, TMX2, ARFRP1, AP1S1, PSMC2, AGGF1, GTPBP10, PBX3, SAV1, WWC2, ING2, SPOP, TRMT1L, ZNF33A, ANGPT1, KIF13A, NOTCH3, ZNF791, ZBTB44, UGP2, POLD2, PURB, SLC39A14, AP3D1, SUPT5H, TSPO, PARD6G, MRPS17, SUN1, EFNB1, NOB1, TNRC6B, AP2A1, ARHGAP29, RABGAP1, YIPF6, RIF1, MPHOSPH10, MAMSTR, ERP44, SMARCD3, PSMG3, UBE2H, TCF7L1, WIPI1, XRRA1, ROCK2, PATJ, SLC39A10, ATG12, HARS1, DCUN1D5, SERTM1, TBL1X, PSMD8, CREB3L2, PPP1R15A, POLR2J3, RNF216, HBP1, STYXL1, SMURF2, EHD1, COPB1, PSMD1, ATP6V1C1, TRIM2, ATM, PNMA2, RBM26, PTAR1, TNS2, PPM1B, FRY, UBL7, UBE2D4, TNPO3, RUVBL2, HERPUD2, ZC3HAV1, DBNDD2, PLEKHA5, FOSB, BRI3, EFHD1, PNMA1, SRBD1, NCBP2, VEGFA, COA1, RALA, CA3, TWIST1, DGCR6L, NFYB, POR, KIF3B, ATP13A3, FKBP14, SPEN, PTN, SLC4A4, VOPP1, FRS2, MOSPD3, MRPL40, HELZ, HLA-DRA, LTN1, FNBP1, RHOT1, FGF14, USP8, APEH, AASS, CYTH3, AQP1, PHIP, ARL4A, ELP2, CHCHD3, AIMP2, SLC2A12, SCD5, CUL1, OGA, KCTD1, ZNF770, FASTK, PLA2R1, POLR2A, JMJD1C, DPY19L1, CCDC126, ERV3-1, ATP6V1E1, ATP6V0E2, FMC1, TMED4, PDAP1, SLC7A2, ERBIN, FKBP9, EHD2, CPLANE1, SSTR2, APC, TUG1, ETHE1, CREBL2, LOX, PDZD8, EIF4G3, NPHP3, NSMCE3, SNX25, JAG1, RBX1, HIBADH, VIRMA, NAMPT, FBN1, MMUT, SRP54, ARHGAP35, KXD1, RCSD1, TMEM43, DAP3, SLC35B4, SEZ6L2, MSRB3, MRPS25, RBM33, TNRC6C, KLHDC10, RCC1L, UBR5, TMEM106B, TRAPPC6A, CSE1L, CREBRF, EXOSC7, EPDR1, PLCE1, PDIA4, ANKMY2, ADIPOR2, MAP3K2, FOXO3, HSPA4, UMAD1, CRK, SDHAF3, SRPK2, FAM133B, ARHGAP5, SLC25A24, SYNE2, AKAP9, SS18, FXYD7, MBNL1, RBM27, CHD6, SPSB3, SUCLG2, CCDC74A, PIH1D1, TRIP6, FOXD2, MTURN, CISD2, DCUN1D4, PTPRM, FZD1, AFDN, RAB22A, TOP2B, HOOK3, HPS5, VPS13C, SDHAF1, GPI, MALSU1, HERC2, COXFA4L2, SENP7, DNM1L, CHST12, OLFML2B, PNPLA8, LRIG3, PPFIBP1, CAMK2D, TRIM44, PWWP3A, CACNB2, PMPCB, RP9, PSMD11, GASK1A, MED13L, POM121, DYNC2I1, KMT2C, PSMC4, GUCY1B1, UBE2S, ZNF91, DDX56, PXN, TENM2, SRI, TAF15, NT5C3A, UBR4, DKK2, AKAP11, UBE2L3, TXN2, CIAO1, CDC16, TRA2B, CYP51A1, RORA, CCNY, GUSB, ADAMTSL1, NR1H2, EXOC3, SEC14L1, PTPN12, ARID1B, FLRT3, STK17A, CCDC174, USP33, EMC10, SIK2, GAPVD1, WIPI2, NOTCH2, PTGDR, BLVRA, MRPL32, BMPR2, NAPG, NMNAT2, NKTR, PGM3, GNG11, HLA-DRB1, FIBIN, NISCH, OTULINL, RRAS, PTPRF, EXOC7, NABP2, BAZ1B, MDM2, PHF14, PON2, CDKN1B, ITIH5, GTF2I, RBM5, MRPL15, GATAD1, SFT2D2, POGLUT3, TBL2, CDC73, NID1, TNRC18, GTF3A, ZCRB1, ARHGEF12, PPHLN1, COL4A1, TRPM7, DCAF12, CYREN, APOA1, GALNT11, PKD2, KDELR2, POM121C, WASL, PPP3R1, SLIT2, YWHAH, FAM13B, GHR, ICE1, CNOT4, ZDHHC4, LARP1, SNRPD3, CCM2, CYP2U1, S100PBP, POP4, TAF6, COL21A1, POLR1F, STIP1, RARS1, ZNF37A, AHCYL2, IMMP2L, PHTF2, RALGAPA1, SETX, DNAJC30, HLA-DRB5, SSNA1, RRP1B, SHPRH, CAPN2, TMEM248, RO60, VAT1L, MYEF2, EIF3B, HEATR6, FAM221A, TNPO1, SERPINE2, CBX3, SLC5A6, LHCGR, EWSR1, FYTTD1, ADSS2, PLCB4, GXYLT1, GTF2IRD2B, ITGB8, FBXO11, FAM174A, C22orf39, VAPB, PCYOX1, DNAJC2, BCL7B, POLR2F, IFT81, MKLN1, PPP2R5E, GAB1, MR1, ALG8, AKIRIN2, MN1, STK24, ANKIB1, GLRX5, PRRX2, FRYL, LNPEP, CCDC71L, CYB5R3, CCDC47, ZNF326, CAPZA2, APBB1, ILK, TMEM130, DDT, MFSD11, VKORC1L1, SPTLC3, MTCH2, STARD3NL, ROBO3, HIVEP3, EGFR, PPP1CC, POMZP3, TMEM120A, IDH1, CRELD2
